Source: Rummagene, which extracts columns of genes from supplementary tables. Genes are given as human symbols even where the study used another organism, and not in the table's order.

Genes (21): EYA2, FOXL2, VGLL1, TRIM22, TGFB1I1, SMAD7, FZD10, WNT4, LMO1, LEF1, NKX6-1, KLF8, IKZF2, NANOG, FLI1, HOPX, ZBTB20, KLF12, VAV3, MAPK10, SNAI3
Column: 10565_2021_9598_MOESM12_ESM.xlsx-Supplementary_Table_5-Unnamed_2
Caption: CTNNB1 was predominantly localized to the nucleus in control cells (Fig. 8a, Supplementary Fig. **6G**)  Genes related to Wnt signaling (XLSX 10 kb)

Genes (56): ANAPC7, FOXO3, WNT7A, GTF3C1, ETV4, PRRX2, HOXA11, FOXN3, MAPK9, IGHMBP2, TBL1X, ETV1, UBE2E1, PRDM1, AXIN1, HHEX, BARX2, GTF2H4, ZNF208, HOXA1, PSMD13, KDM1A, TCEA2, SOX11, RYK, TLE4, NOTCH1, EBF1, TAF4B, ARX, PSMC3, POLR1E, MYBL2, EBF3, ELK1, SMARCC1, TFAP4, FOS, PSMC5, TAX1BP3, ALX4, SFN, NFRKB, EOMES, KRT1, NPAS2, FOXN4, CREB5, BDP1, EGR4, HCFC1, MRTFA, RUVBL2, FOXA2, SOX2, NKX3-2
Column: 10565_2021_9598_MOESM12_ESM.xlsx-Supplementary_Table_5-Unnamed_3
Caption: CTNNB1 was predominantly localized to the nucleus in control cells (Fig. 8a, Supplementary Fig. **6G**)  Genes related to Wnt signaling (XLSX 10 kb)

Genes (5): GSX2, PRDM1, THRSP, KLF1, NKD2
Column: 10565_2021_9598_MOESM12_ESM.xlsx-Supplementary_Table_5-Unnamed_4
Caption: CTNNB1 was predominantly localized to the nucleus in control cells (Fig. 8a, Supplementary Fig. **6G**)  Genes related to Wnt signaling (XLSX 10 kb)

Genes (33): E2F5, MBTD1, SLC30A9, MED12, TRIM73, HDAC9, KLF15, HMGN5, BTAF1, ERCC2, YAF2, ZFPM2, VIM, CDH1, FHDC1, ZNF599, SNAI3, ZBTB32, EP300, KIF20B, ZNF443, TOP2A, TRIM22, SIRT1, SMAD4, WBP2NL, ZNF684, LIMD1, RSPO1, RFC3, ISX, TNIK, TRIM31
Column: 10565_2021_9598_MOESM12_ESM.xlsx-Supplementary_Table_5-Unnamed_5
Caption: CTNNB1 was predominantly localized to the nucleus in control cells (Fig. 8a, Supplementary Fig. **6G**)  Genes related to Wnt signaling (XLSX 10 kb)

Genes (25): CDH4, LOXL4, TGFB1, CORO2B, CTNNB1, KRT36, MYO7B, SPMIP6, SPP1, NEBL, FBN1, ICAM2, FLNC, MMP3, CCIN, LAMA4, SEMA3D, ANOS1, PCDH8, ITGB2, KRTAP1-5, COL4A4, CDH18, SNAI3, LIMS2
Column: 10565_2021_9598_MOESM10_ESM.xlsx-Supplementary_Table_3-Unnamed_1
Caption: 25 genes and knockdown models (up: 57 and down: 62 genes) respectively (Supplementary Table **4**)  Genes related to EMT (XLSX 11 kb)

Genes (62): FHDC1, KRT13, NOTCH1, KRT6A, KRT6C, DRG1, MYL2, AAMP, PCDHGC3, TPD52L2, TUBGCP2, PIGS, ADGRE2, ANKRD7, HOXA1, PARVB, KRT79, URGCP, KRT16, CDH26, ACTC1, KRTAP15-1, GLMN, SPRR1B, KRTAP9-4, KRT17, NUMA1, CLDN6, SPRR1A, KRT33A, BMP7, FHL1, C1QTNF5, THBS2, KRT1, CLDN1, HAPLN2, KIF26A, ARPC1B, IL1RN, MAGEA4, MSN, SPRR3, MATN3, NGRN, SPTBN5, NEFH, PDLIM3, CTNNA2, WASF3, TUBG2, MYH2, CAP1, ELMO1, UNC45B, TUBE1, KRT2, PCDHAC2, FARP1, NES, KIFC3, DSG2
Column: 10565_2021_9598_MOESM10_ESM.xlsx-Supplementary_Table_3-Unnamed_2
Caption: 25 genes and knockdown models (up: 57 and down: 62 genes) respectively (Supplementary Table **4**)  Genes related to EMT (XLSX 11 kb)

Genes (17): KRT32, FARP1, USH2A, GJD3, COL6A2, ANKRD7, CDH1, ECM2, POPDC3, ANGPTL7, BGN, TNFAIP6, SPTBN5, PCDH9, CRB1, LIMS2, PRELP
Column: 10565_2021_9598_MOESM10_ESM.xlsx-Supplementary_Table_3-Unnamed_3
Caption: 25 genes and knockdown models (up: 57 and down: 62 genes) respectively (Supplementary Table **4**)  Genes related to EMT (XLSX 11 kb)

Genes (57): CNTN6, SVEP1, SIGLEC5, ADD3, PCDH15, ISX, CLDN1, PLS3, KRT3, DNAI2, ACTRT1, CD22, SNAI3, TTC8, COL11A1, MDGA1, CLDN19, PCDHB16, TIMP3, PALM2AKAP2, SELE, TECTB, PCDHB10, CDH4, DSPP, NRCAM, XRRA1, CDH3, KRT6B, PRG4, LAD1, TWIST1, CDH17, PCDHAC1, CNN3, FLVCR2, CLDN7, FHDC1, SHANK1, COL2A1, MYH4, VIM, FAT1, MATN3, EPYC, SMAD4, VIT, SIGLEC1, PCDHB8, PLS1, NTN4, SPARC, INVS, COL22A1, ANLN, PATJ, MADCAM1
Column: 10565_2021_9598_MOESM10_ESM.xlsx-Supplementary_Table_3-Unnamed_4
Caption: 25 genes and knockdown models (up: 57 and down: 62 genes) respectively (Supplementary Table **4**)  Genes related to EMT (XLSX 11 kb)

Genes (21): EYA2, FAP, SERPINA3, SERPINA5, MME, KSR1, FBXO2, GDPD5, MYADM, P2RY6, CLIC3, TMT1A, DTX4, ATP6V0A4, CSF1R, ITGB2, TRPV6, FBXO32, SORT1, CLIC5, UBD
Column: 10565_2021_9598_MOESM11_ESM.xlsx-Supplementary_Table_4-Unnamed_2
Caption: The gene expression microarray showed DOC2B to module senescence pathway genes (Supplementary Table **5**)  Genes related to Senescence (XLSX 9 kb)

Genes (38): USP5, TP53AIP1, USP19, SLFN13, PRKCQ, ANGPTL4, UBQLN4, ANAPC7, RNF20, RNF182, DBNL, TAF4B, UBE2E1, NUMA1, DAP, UBE2NL, TNF, MAGEA4, CLSPN, RNF40, MAP3K1, CARD18, RNF157, COQ8A, EGLN2, DSG2, FBH1, BOK, PSMC5, MAPK9, PSMD13, PXDN, BAP1, HEPN1, PSMC3, IL24, UCHL1, ZFYVE19
Column: 10565_2021_9598_MOESM11_ESM.xlsx-Supplementary_Table_4-Unnamed_3
Caption: The gene expression microarray showed DOC2B to module senescence pathway genes (Supplementary Table **5**)  Genes related to Senescence (XLSX 9 kb)

Genes (5): PRDM1, CIDEA, IGFBP5, SH3RF2, FAIM2
Column: 10565_2021_9598_MOESM11_ESM.xlsx-Supplementary_Table_4-Unnamed_4
Caption: The gene expression microarray showed DOC2B to module senescence pathway genes (Supplementary Table **5**)  Genes related to Senescence (XLSX 9 kb)

Genes (19): SIRT1, PLAU, OCLN, SFRP5, APIP, RNF32, USP8, VIM, IGFBP3, PEG10, MAP2K1, HERC3, SPARC, UBA2, PEBP4, SERPINB2, TWIST1, CASP8AP2, EP300
Column: 10565_2021_9598_MOESM11_ESM.xlsx-Supplementary_Table_4-Unnamed_5
Caption: The gene expression microarray showed DOC2B to module senescence pathway genes (Supplementary Table **5**)  Genes related to Senescence (XLSX 9 kb)

Genes (53): ATRIP, KIFC3, CACNA2D1, CCDC134, MIIP, SPTBN5, IL2RG, ATG101, SPINK6, KRT79, ISLR2, TMEM179, ANKRD7, PRSS3, ETV4, PTGS1, CLN6, ATAD3B, WDR46, RRP12, HBZ, MAGEA4, MMP1, ELMO1, CLDN6, CNGA4, GPR3, PXDN, EGR4, PLPPR3, CCDC27, SAMD5, PGLYRP1, CADM3, MAB21L1, PRDM1, CSMD3, F2R, PLAAT5, KRT222, FARP1, CD93, KRT16, TRH, POLR2E, GNG4, MMP10, IL13RA2, PBDC1, CBX2, DOC2B, AVPR2, ISM1
Column: 10565_2021_9598_MOESM9_ESM.xlsx-Sheet1-Unnamed_4
Caption: overexpression and knockdown models identified 63 common genes (Supplementary Fig. 4 and Supplementary Table **3)**  Common molecular players identified in overlapping analysis between up and down regulated genes in DOC2B over expression and knockdown models (XLSX 12 kb)

Paper: PMC8986756
